Paper: PMC9182896
Source: Rummagene, which extracts columns of genes from supplementary tables. Genes are given as human symbols even where the study used another organism, and not in the table's order.

Column: polymers-14-02285.nxml--Samples
Caption: melting-freezing properties of the as-prepared PE-EPDM/EG-based PCM samples are compared in Figure 7 and **Table 3**  Melting-freezing properties for CNT-PE-EPDM/EG base compositesC1C2C3C4C5C6
Genes (5): C2, C3, C4A, C5, C6
